Paper: PMC9537309
Gene lists read by software from the paper's tables and supplementary files (Rummagene). Names were converted to human gene symbols, whatever the organism studied; row order is not kept.

Column: 41467_2022_33552_MOESM4_ESM.xlsx-Mass_Spec_data-Unnamed_3
Caption: To learn more about the context of the regulatory mechanism of DND**1**  Supplementary Data 1
Genes (753): AARS2, AASDHPPT, AASS, ABCD3, ABCE1, ABCF1, ABCF2, ACACA, ACADM, ACAP2, ACAT1, ACBD3, ACIN1, ACLY, ACTB, ACTN4, ADAR, AFDN, AGO2, AHSA1, AIFM1, AIMP1, AKAP1, AKAP8, AKAP8L, ALB, ALDH18A1, ALG13, ALKBH5, ALYREF, AMOT, ANKFY1, ANKHD1, ANXA2, AP1M1, AP3B1, AP3D1, ARF1, ARGLU1, ARHGAP21, ARL1, ARL6IP4, ATAD3A, ATP1A1, ATP2A2, ATP5F1A, ATP5F1B, ATP5F1C, ATP5MK, ATP5PO, ATXN2, ATXN2L, AURKB, AVEN, AZGP1, BAG4, BCLAF1, BOLA2, BPIFA1, BPIFB1, BTF3, C19orf53, C1QBP, C1orf35, C3, C4A, CAD, CALU, CAMSAP3, CAPRIN1, CAPZB, CCAR1, CCDC124, CCDC47, CCT2, CCT3, CCT4, CCT5, CCT6A, CCT7, CCT8, CDC73, CDK1, CDK11B, CFL1, CHCHD1, CHD4, CHERP, CIRBP, CKAP4, CKAP5, CLNS1A, CLTC, CNOT1, CNP, COPA, COPB1, COPB2, COPG1, COPG2, COPRS, COXFA4, CPSF1, CPSF3, CPSF6, CPSF7, CPVL, CRIPT, CRKL, CSDE1, CSE1L, CSRP2, CSTA, CSTB, CTNND1, CTTN, CWC25, CWF19L2, CYC1, DCAF1, DCAF7, DCD, DCTN1, DCTPP1, DDX1, DDX17, DDX20, DDX21, DDX39A, DDX3X, DDX42, DDX46, DDX5, DDX6, DEK, DHX15, DHX30, DHX38, DHX8, DHX9, DIAPH1, DICER1, DIS3, DKC1, DNAJA1, DNAJA2, DNAJA3, DNAJB6, DNAJC10, DNAJC7, DNAJC8, DND1, DOCK7, DPM1, DSG1, DSP, DVL2, DYNC1H1, DYNC1I2, E2F7, EDF1, EEF1A1, EEF1B2, EEF1D, EEF1G, EEF2, EFTUD2, EIF1AX, EIF3A, EIF3B, EIF3C, EIF3D, EIF3G, EIF3I, EIF4A1, EIF4B, EIF4G1, EIF4H, EIF5A, EIF5B, ELAVL1, EMD, EML4, ENO1, ENO2, EPB41L2, EPPK1, EPRS1, ERLIN2, EWSR1, FAF2, FAM120A, FAM133B, FAM32A, FAM50A, FARSA, FASN, FAU, FBL, FEN1, FGF2, FIP1L1, FKBP3, FKBP8, FLII, FLNA, FLNB, FRG1, FSAF1, FUBP3, FUS, FXR1, G3BP1, G3BP2, GAK, GALK1, GANAB, GAR1, GART, GATAD2A, GATAD2B, GCN1, GEMIN5, GIGYF2, GNL3, GPHN, GPRASP2, GSPT1, GTF2I, GTF3C3, H1-2, H2AC7, H2AZ2, H3-4, H4C1, HACD3, HAX1, HBS1L, HDAC2, HDLBP, HEXIM1, HMGA1, HMGB1, HMGB2, HMGN1, HNRNPA0, HNRNPA1, HNRNPA2B1, HNRNPA3, HNRNPAB, HNRNPC, HNRNPD, HNRNPDL, HNRNPF, HNRNPH1, HNRNPH2, HNRNPH3, HNRNPK, HNRNPL, HNRNPM, HNRNPR, HNRNPU, HNRNPUL1, HNRNPUL2, HP, HRNR, HSP90AA1, HSP90AB1, HSP90B1, HSPA1A, HSPA4, HSPA4L, HSPA5, HSPA6, HSPA8, HSPA9, HSPB1, HSPD1, HSPH1, HTATSF1, HUWE1, IARS1, IGF2BP1, IGF2BP2, IGF2BP3, ILF3, IMMT, IMPDH2, IPO4, IPO8, IPO9, IQGAP1, IRS4, IVNS1ABP, JAK1, JCHAIN, JUP, KCTD17, KCTD5, KDM3B, KHDRBS1, KHSRP, KIF11, KIF4A, KIF5B, KLC1, KPNA2, KPNB1, LACRT, LARP1, LARP4, LARP4B, LARP7, LBR, LIMD1, LMNA, LMNB1, LMNB2, LRBA, LRPPRC, LRRC47, LRRC59, LSM14A, LUC7L, LUC7L2, LUC7L3, LYZ, MAGED1, MAGED2, MAP1B, MAP3K7, MAP4, MAP7, MAT2A, MATR3, MCM2, MCM3, MCM4, MCM5, MCM6, MCM7, MEPCE, MEX3A, MFAP1, MGA, MORF4L2, MOV10, MRPL14, MRPL34, MRPS22, MSH2, MSH6, MSI1, MSI2, MT-CO2, MTA1, MTA2, MTHFD1, MTHFD1L, MYH9, NAMPT, NAP1L1, NAP1L4, NARS1, NASP, NCAPH, NCBP1, NELFE, NKAP, NKRF, NOB1, NOLC1, NONO, NPEPPS, NPM1, NSRP1, NSUN2, NT5C2, NT5DC2, NTPCR, NUCLEOLIN, NUDC, NUFIP2, NUP107, NUP133, NUP153, NUP155, NUP160, NUP188, NUP205, NUP93, OBI1, OGT, OTUD4, P4HB, PABPC1, PABPC4, PAF1, PANK4, PARK7, PARP1, PASK, PC, PCBP2, PCMT1, PCNA, PDAP1, PDHA1, PDHB, PDIA3, PDIA4, PDIA6, PELO, PFAS, PFKFB2, PFKFB3, PGM3, PHAX, PHB1, PHB2, PHF6, PHGDH, PIGR, PIN4, PIP, PIP5K1A, PKM, PLEC, POLD1, POLDIP3, POLR2A, POLR2B, PPA1, PPFIA1, PPIA, PPIB, PPIL4, PPM1A, PPM1B, PPM1F, PPM1G, PPP2R1A, PPP2R2A, PPP5C, PPP6R3, PRDX1, PRDX2, PRDX3, PRDX4, PRDX6, PRKDC, PRMT5, PRPF19, PRPF31, PRPF38A, PRPF38B, PRPF40A, PRPF6, PRPF8, PRPS1, PRRC2A, PRRC2B, PRRC2C, PSMA4, PSMC1, PSMC2, PSMC4, PSMC5, PSMD2, PSMD3, PSMD4, PTBP1, PTS, PUF60, PUM1, PURA, RABL6, RACK1, RAD21, RALY, RAN, RANBP1, RANBP2, RANGAP1, RARS1, RBBP7, RBM10, RBM14, RBM25, RBM26, RBM3, RBM39, RBM4, RBM5, RBM6, RBMX, RBMX2, RCC2, RCN1, RCN2, RIF1, RIOK1, RNF20, RNF40, RO60, ROCK1, RPA1, RPAP1, RPL10, RPL10A, RPL11, RPL12, RPL13, RPL15, RPL17, RPL19, RPL22, RPL22L1, RPL23, RPL23A, RPL24, RPL26L1, RPL27, RPL27A, RPL28, RPL29, RPL3, RPL31, RPL34, RPL35, RPL35A, RPL36AL, RPL38, RPL4, RPL6, RPL7, RPL7A, RPL8, RPL9, RPLP0, RPN1, RPS10, RPS11, RPS12, RPS13, RPS14, RPS15, RPS15A, RPS16, RPS17, RPS18, RPS19, RPS2, RPS20, RPS23, RPS24, RPS25, RPS27, RPS27A, RPS29, RPS3, RPS3A, RPS4X, RPS5, RPS6, RPS7, RPS8, RPS9, RPSA, RSRC1, RSRC2, RTCB, RUVBL2, S100A8, S100A9, SAFB, SAMHD1, SART1, SART3, SCO1, SCRIB, SCYL2, SEC16A, SERBP1, SERF2, SERPINB12, SERPINH1, SF1, SF3A1, SF3A3, SF3B1, SF3B2, SF3B3, SF3B6, SFPQ, SFXN1, SLAIN1, SLAIN2, SLC16A1, SLC25A1, SLC25A10, SLC25A11, SLC25A12, SLC25A13, SLC25A24, SLC25A3, SLC25A5, SLC27A4, SLC3A2, SLK, SMARCA4, SMC1A, SMC2, SMC3, SMC4, SMCHD1, SMNDC1, SND1, SNIP1, SNRNP200, SNRNP27, SNRNP70, SNRPA, SNRPA1, SNRPD1, SNRPD2, SNRPD3, SNW1, SON, SPAG9, SPIN1, SPINDOC, SPTAN1, SQSTM1, SREK1, SRM, SRP14, SRP72, SRP9, SRRM1, SRRM2, SRRT, SRSF1, SRSF11, SRSF12, SRSF2, SRSF3, SRSF5, SRSF6, SRSF7, SSRP1, STAU1, STIP1, STK11IP, STK38, STK38L, STOML2, STRAP, STUB1, SUB1, SUPT16H, SUPT5H, SUPT6H, SYNCRIP, TAB1, TAB2, TAB3, TAF15, TAF2, TAF4, TARDBP, TBC1D10B, TCERG1, TCF25, TCOF1, TCP1, TFAM, TFRC, THOC2, THOC3, THRAP3, TIMM50, TMA16, TMA7, TMEM33, TMPO, TNPO1, TNRC6B, TOMM20, TOP1, TP53, TPR, TRA2B, TRAFD1, TRAP1, TRIM28, TRMT10C, TSLIG3B, TTC28, TTC4, TTN, TUBA1B, TUBB, TUBG1, TUBGCP6, TUFM, TXN, TXNDC12, TXNDC5, U2AF1, U2AF2, U2SURP, UBA1, UBAP2L, UBE2O, UNC45A, UPF1, UQCRC2, USO1, USP10, USP15, USP7, USP9X, VARS1, VCP, VDAC2, VDAC3, VIM, VPS13A, WDR18, WDR77, WRNIP1, XPO1, XRCC5, XRCC6, XRN1, XRN2, YBX1, YLPM1, YTHDC2, YTHDF1, YTHDF2, YWHAQ, ZC3H15, ZC3HAV1, ZCCHC17, ZFR, ZG16B, ZNF24, ZNF326, ZNF593, ZNF706, ZRANB2

Column: 41467_2022_33552_MOESM4_ESM.xlsx-T-tests-Unnamed_0
Caption: To learn more about the context of the regulatory mechanism of DND**1**  Supplementary Data 1
Genes (476): ABCF1, ABCF2, ACADM, ACAT1, ACIN1, ACLY, ACTB, ADAR, AFDN, AIFM1, AKAP8, AKAP8L, ALDH18A1, ALG13, ALYREF, AMOT, ANKFY1, AP3B1, ARGLU1, ARL6IP4, ATAD3A, ATP1A1, ATP2A2, ATP5F1A, ATP5F1B, ATP5F1C, ATP5PO, ATXN2, ATXN2L, AURKB, BCLAF1, BOLA2, C19orf53, C1QBP, C1orf35, C4A, CAD, CAMSAP3, CAPRIN1, CCAR1, CCDC124, CCT2, CCT3, CCT4, CCT5, CCT6A, CCT8, CDK1, CDK11B, CFL1, CHD4, CHERP, CIRBP, CKAP4, CKAP5, CLNS1A, CLTC, CNP, COPA, COPB1, COPB2, COPG1, CPSF6, CPSF7, CSDE1, CSTA, CSTB, CTTN, CWC25, DCD, DCTN1, DCTPP1, DDX1, DDX17, DDX39A, DDX3X, DDX46, DDX5, DDX6, DEK, DHX15, DHX30, DHX38, DHX9, DICER1, DNAJA1, DNAJA3, DNAJC7, DND1, DOCK7, DPM1, DSP, DYNC1H1, DYNC1I2, E2F7, EDF1, EEF1A1, EEF1D, EEF1G, EEF2, EFTUD2, EIF1AX, EIF3A, EIF3B, EIF3D, EIF3G, EIF3I, EIF4A1, EIF4B, EIF4G1, EIF5B, ELAVL1, EMD, ENO1, EPB41L2, EPRS1, EWSR1, FAF2, FAM133B, FAM32A, FARSA, FASN, FAU, FBL, FEN1, FIP1L1, FKBP3, FLII, FLNA, FLNB, FRG1, FUBP3, FUS, FXR1, G3BP1, GALK1, GANAB, GAR1, GART, GPRASP2, GTF2I, H1-2, H2AC7, H2AZ2, H3-4, H4C1, HMGA1, HMGN1, HNRNPA0, HNRNPA1, HNRNPA2B1, HNRNPA3, HNRNPAB, HNRNPC, HNRNPD, HNRNPDL, HNRNPF, HNRNPH1, HNRNPH2, HNRNPH3, HNRNPK, HNRNPL, HNRNPM, HNRNPR, HNRNPU, HNRNPUL1, HSP90AA1, HSP90AB1, HSP90B1, HSPA1A, HSPA4, HSPA4L, HSPA5, HSPA6, HSPA8, HSPA9, HSPD1, HSPH1, HTATSF1, HUWE1, IARS1, IGF2BP1, IGF2BP3, ILF3, IMMT, IMPDH2, IPO4, IPO8, IRS4, IVNS1ABP, JAK1, KCTD17, KCTD5, KHDRBS1, KHSRP, KIF11, KIF5B, KPNA2, KPNB1, LARP1, LARP4B, LBR, LMNB1, LRPPRC, LSM14A, LUC7L, LUC7L2, LUC7L3, MAGED2, MAP1B, MAP3K7, MAP4, MAP7, MAT2A, MATR3, MCM3, MCM4, MCM5, MCM6, MCM7, MEX3A, MFAP1, MORF4L2, MOV10, MRPL14, MSI1, MSI2, MTA1, MTA2, MTHFD1, MTHFD1L, MYH9, NASP, NCAPH, NELFE, NOLC1, NONO, NPEPPS, NPM1, NSUN2, NT5C2, NTPCR, NUCLEOLIN, NUP153, NUP155, NUP93, OBI1, OTUD4, P4HB, PABPC1, PABPC4, PARP1, PASK, PCBP2, PCNA, PDAP1, PDHB, PDIA3, PDIA4, PDIA6, PFKFB2, PFKFB3, PHAX, PHB1, PHB2, PHF6, PHGDH, PIN4, PIP5K1A, PKM, POLD1, POLDIP3, POLR2A, PPIA, PPIB, PPIL4, PPM1A, PPM1B, PPM1F, PPM1G, PPP2R1A, PPP2R2A, PRDX1, PRDX2, PRDX4, PRDX6, PRKDC, PRMT5, PRPF31, PRPF38A, PRPF38B, PRPF40A, PRPF8, PRRC2A, PRRC2C, PSMA4, PSMC2, PSMD2, PSMD4, PTBP1, PTS, PUF60, RABL6, RACK1, RAN, RANBP2, RBBP7, RBM10, RBM14, RBM25, RBM3, RBM39, RBM4, RBM6, RBMX, RCC2, RCN2, RIOK1, ROCK1, RPL10, RPL11, RPL12, RPL13, RPL17, RPL19, RPL22, RPL22L1, RPL23, RPL23A, RPL24, RPL26L1, RPL27, RPL27A, RPL28, RPL3, RPL34, RPL38, RPL4, RPL6, RPL9, RPLP0, RPN1, RPS10, RPS11, RPS13, RPS14, RPS15, RPS15A, RPS16, RPS17, RPS18, RPS19, RPS2, RPS20, RPS23, RPS24, RPS25, RPS27, RPS27A, RPS29, RPS3, RPS3A, RPS4X, RPS5, RPS6, RPS7, RPS8, RPS9, RSRC1, RSRC2, RTCB, SAFB, SART1, SART3, SCYL2, SERBP1, SF1, SF3B1, SF3B2, SFPQ, SLAIN1, SLAIN2, SLC25A10, SLC25A11, SLC25A13, SLC25A3, SLC25A5, SMC1A, SMC2, SMC3, SMC4, SMNDC1, SNIP1, SNRNP200, SNRNP27, SNRNP70, SNRPD1, SNRPD2, SNRPD3, SPAG9, SPIN1, SPINDOC, SREK1, SRM, SRRM1, SRRM2, SRRT, SRSF1, SRSF11, SRSF12, SRSF2, SRSF3, SRSF7, SSRP1, STK38, STUB1, SUB1, SUPT16H, SYNCRIP, TAB2, TAB3, TAF15, TAF2, TAF4, TARDBP, TCF25, TCOF1, TCP1, TFAM, THOC2, THRAP3, TIMM50, TMA16, TMA7, TNPO1, TNRC6B, TOP1, TRAFD1, TRAP1, TRIM28, TTC28, TUBA1B, TUBB, TUFM, TXN, TXNDC12, U2AF1, U2AF2, U2SURP, UBAP2L, UPF1, UQCRC2, USO1, USP15, VARS1, VCP, VDAC2, VIM, WDR77, WRNIP1, XPO1, XRCC5, XRCC6, XRN1, XRN2, YBX1, YLPM1, YTHDF2, YWHAQ, ZC3H15, ZC3HAV1, ZCCHC17, ZNF24, ZNF326, ZNF593, ZRANB2

Column: 41467_2022_33552_MOESM4_ESM.xlsx-Discoveries-DND1_R98A
Caption: To learn more about the context of the regulatory mechanism of DND**1**  Supplementary Data 1
Genes (38): CCT5, DDX17, DHX30, DHX9, DND1, DYNC1H1, EIF3A, EIF4B, ELAVL1, EMD, FASN, FLNA, FUBP3, HNRNPA2B1, HNRNPC, HNRNPL, HSPA1A, HSPA6, ILF3, KIF11, LARP1, MAP1B, MATR3, MEX3A, MOV10, MTHFD1, MYH9, PABPC1, PHAX, PRPF31, RANBP2, ROCK1, SART3, SYNCRIP, TNRC6B, TRAP1, TUBB, TUFM
